Paper: PMC12087260
Source: Rummagene, which extracts columns of genes from supplementary tables. Genes are given as human symbols even where the study used another organism, and not in the table's order.

Column: v1.xml-Table_4-Unnamed_0
Genes (7): IL27, FLT1, CCL19, CD40LG, PTX3, TIMP1, PIGF
